Paper: PMC6704115
Source: Rummagene, which extracts columns of genes from supplementary tables. Genes are given as human symbols even where the study used another organism, and not in the table's order.

Column: 41598_2019_48548_MOESM2_ESM.xlsx-Hathout_Spitali-gene_name
Caption: and 22 decreased serum proteins in DMD relative to controls (Fig. 2, Supplemental Table **S2**)  Supplemental Table S2
Genes (69): CD59, PRSS1, TNNI3, SOD2, CAMK2A, CAMK2D, MB, TPI1, GPT, GPI, CD55, CAMK2B, HSP90AB1, HSPB1, ESD, IGFBP2, MAPK12, AKT2, STUB1, CDH5, GOT1, RET, NUDCD3, EGFR, PROS1, NTRK2, TNNI2, ANP32B, EIF4H, MAPT, PEBP1, METAP2, TPT1, ADAMTS13, AGER, YWHAZ, LDHB, PLA2G2A, VWF, FAP, SOST, IGFBP5, ALDOA, FABP3, GPD1, PLG, UCHL1, TFF1, MAPK8, BOC, FN1, CA3, BMP6, MYBPC1, CKM, APOM, MDH1, IGFBP3, SBDS, AK1, ITIH4, ADAM12, MAPK14, CKB, CSRP3, TKT, CCDC80, LTA4H, FGG

Column: 41598_2019_Article_48548.nxml--Abbreviated_protein_name
Caption: use, and their possible interaction on these 27 biomarkers using linear mixed effect models, **1**  List of DMD specific biomarkers that responded to GC treatmentCCDC80CNDP1ANGTCRDL1SHBGIGFBP2CNTN4BMP6FGA, FGB, FGGIGFB5AGEROMDCOL12LUMADAM12ApoL1ANGP2IGFB3
Genes (10): AGER, CNTN4, CCDC80, LUM, BMP6, SHBG, OMD, CNDP1, ADAM12, IGFBP2
